Paper: PMC12844986
Gene lists read by software from the paper's tables and supplementary files (Rummagene). Names were converted to human gene symbols, whatever the organism studied; row order is not kept.

Column: pharmaceuticals-19-00138.nxml-Table_1-Common_Name
Genes (10): AKT1 BCL2 BCL2L1 CASP3 HSP90AA1 HSP90AB1 MDM2 MTOR STAT3 TNF

Column: pharmaceuticals-19-00138.nxml-Table_4-Proteins
Genes (11): AKT1 BACE1 BCL2 BCL2L1 CASP3 HSP90AA1 HSP90AB1 MDM2 MTOR STAT3 TNF
